Paper: PMC7393270
Source: Rummagene, which extracts columns of genes from supplementary tables. Genes are given as human symbols even where the study used another organism, and not in the table's order.

Column: Table_3.XLS-Sheet0-Supplementary_Table_3_Upstream_IFNr_Regulator_Target_Genes_Gastric_Muc1-_-_vs_WT_KO_WT
Caption: Irgm1, Isg15, Mx1, Mx2, Nlrc5, Oas2, Oas3, Rsad2, Rtp4, Serpina1, Slfn12l, Tap1, and Usp18 (**Supplementary Table 3**)  Click here for additional data file
Genes (21): CMPK2, DUOXA2, FGG, GBP2, GBP3, GBP4, IDO1, IFI44, IFIT1B, IFIT3, IRF7, ISG15, NLRC5, OAS2, OAS3, RSAD2, RTP4, SERPINA1, SLFN12L, TAP1, USP18

Column: Table_3.XLS-Sheet1-Unnamed_0
Caption: Irgm1, Isg15, Mx1, Mx2, Nlrc5, Oas2, Oas3, Rsad2, Rtp4, Serpina1, Slfn12l, Tap1, and Usp18 (**Supplementary Table 3**)  Click here for additional data file
Genes (22): CMPK2, DUOXA2, FGG, GBP2, GBP3, GBP4, IDO1, IFI44, IFIT1B, IFIT3, IFNG, IRF7, ISG15, NLRC5, OAS2, OAS3, RSAD2, RTP4, SERPINA1, SLFN12L, TAP1, USP18

Column: Table_3.XLS-Sheet1-Unnamed_2
Caption: Irgm1, Isg15, Mx1, Mx2, Nlrc5, Oas2, Oas3, Rsad2, Rtp4, Serpina1, Slfn12l, Tap1, and Usp18 (**Supplementary Table 3**)  Click here for additional data file
Genes (23): ALB, CMPK2, DHX58, FGB, GBP2, GBP3, GBP4, IDO1, IFI44, IFIT1B, IFIT3, IL33, IRF7, ISG15, MYO9A, NLRC5, OAS2, OAS3, RSAD2, SERPINA1, SLFN12L, TAP1, USP18

Column: Table_3.XLS-Sheet1-Unnamed_4
Caption: Irgm1, Isg15, Mx1, Mx2, Nlrc5, Oas2, Oas3, Rsad2, Rtp4, Serpina1, Slfn12l, Tap1, and Usp18 (**Supplementary Table 3**)  Click here for additional data file
Genes (19): DHX58, IDO1, IFI44, IFIT1B, IFIT3, IL33, IRF7, ISG15, OAS1, OAS2, OAS3, PHF11, RSAD2, SLC40A1, SLC46A1, SLFN12L, STAT1, USP18, ZBP1

Column: fcimb-10-00343.nxml--72_h_KO_WT
Caption: P = 1.65-E7, and Z-score 4.96, P = 5.7-E15, respectively, highlighted in bold in **Table 6**  Gastric Muc1−/− vs. WT (KO/WT) upstream regulators* at different time pointsHNF4AHNF1AIRF7Interferon alphaIFNGIRF3TNFIFN BetaSTAT1IfnIfnarIL21APPTLR9IFNB1IFNA2TLR3ACKR2IL4SOCS1PTGER4TRIM24SIRT1PNPT1
Genes (12): ALB, CELA3B, CPA1, CPA2, CPB1, CTRB2, CTRL, PNLIP, REG1B, SRGAP2, UXT, ZNF14

Column: fcimb-10-00343.nxml--Unnamed_6
Genes (13): CEL, CPA1, CPA2, CPB1, CTRB2, CTRL, DHX58, IFI44, IFIT1B, PNLIP, RSAD2, SLFN12L, USP18

Column: fcimb-10-00343.nxml--Unnamed_9
Genes (13): ALB, CEL, CPA1, CPA2, CPB1, CTRB2, CTRL, FGG, IDO1, IFIT3, PNLIP, SERPINA1, TRDN

Column: fcimb-10-00343.nxml--Unnamed_12
Genes (12): ALPP, CDH17, CLCA4, CPS1, DGLUCY, IDO1, MGAM, MRGPRX3, OR5K1, SI, SLC13A1, SLC26A3

Column: fcimb-10-00343.nxml--Unnamed_0
Genes (22): A1CF, ABCC2, ABCG5, ALB, CDH17, CLCA4, FABP1, FABP2, GAL, GRP, GUCA2B, MTTP, PIGR, SLC13A1, SLC22A25, SLC26A3, SLC2A2, SLC40A1, SLC5A1, SLC6A19, TAC1, ZG16

Column: fcimb-10-00343.nxml--Upstream_regulator
Genes (20): ACKR2, APP, HNF1A, HNF4A, IFNA2, IFNB1, IFNG, IL21, IL4, IRF3, IRF7, PNPT1, PTGER4, SIRT1, SOCS1, STAT1, TLR3, TLR9, TNF, TRIM24
